Paper: PMC8807563
Gene lists read by software from the paper's tables and supplementary files (Rummagene). Names were converted to human gene symbols, whatever the organism studied; row order is not kept.

Column: DataSheet1.docx-0-Gene_symbol
Caption: Click here for additional data file
Genes (73): ALDH1A1 ALDH1A2 ALDH1L1 BMP2 BMP5 CALB2 CCL2 CCR2 CHAT CNTF DCX DLK1 DRD2 DRD3 EN1 EN2 FABP7 FLT1 GABBR1 GABBR2 GFAP GFRA1 GFRA2 GRIN2B HES1 IL1B IL6 KCNJ6 KDR KIT KITLG LMX1A LMX1B MANF MBP MKI67 MOBP MYT1L NCAM2 NES NOG NOTCH1 NRP1 NRP2 NTRK1 NTRK2 NTRK3 NUMB OPALIN OTX2 PAX5 PITX2 PITX3 PTGS2 RBFOX3 S100B SLC17A6 SLC1A3 SLC6A1 SLC6A2 SLC6A3 SLC6A4 STMN1 SYN1 SYN2 TH TPH2 VEGFA VEGFB VEGFC VIM WNT2 WNT3A

Column: DataSheet1.docx-0-Gene_ID
Caption: Click here for additional data file
Genes (72): ALDH1A1 ALDH1A2 ALDH1L1 BMP2 BMP5 CALB2 CCL2 CCR2 CHAT CNTF DCX DLK1 DRD2 DRD3 EN1 EN2 FABP7 FLT1 GABBR1 GABBR2 GFAP GFRA1 GFRA2 GRIN2B HES1 IL1B IL6 KCNJ6 KDR KIT KITLG LMX1A LMX1B MANF MBP MKI67 MOBP MYT1L NCAM2 NES NOG NOTCH1 NRP2 NTRK1 NTRK2 NTRK3 NUMB OPALIN OTX2 PAX5 PITX2 PITX3 PTGS2 RBFOX3 S100B SLC17A6 SLC1A3 SLC6A1 SLC6A2 SLC6A3 SLC6A4 STMN1 SYN1 SYN2 TH TPH2 VEGFA VEGFB VEGFC VIM WNT2 WNT3A

Column: DataSheet1.docx-1-Gene_symbol; DataSheet1.docx-1-Gene_ID
Caption: Click here for additional data file
Genes (306): ABCG2 ACVR1B ACVR1C ACVR2B ANAPC1 ANAPC11 ANAPC13 ANAPC15 ANAPC16 ANAPC2 ANAPC4 ANAPC5 ANAPC7 APOE ASPM ASTN1 ASTN2 ATM BAP1 BARD1 BCCIP BIRC5 BMI1 BRAP BRAT1 BRCA1 BRCA2 BRIP1 BTG4 BUB1 BUB1B BUB3 CCNA1 CCNB1IP1 CCNE1 CCSAP CDC25A CDH1 CDH12 CDH2 CDK1 CDK10 CDK2AP1 CDK6 CDK7 CDKN2C CDT1 CENPA CENPC CENPE CENPF CENPH CENPI CENPK CENPL CENPM CENPO CENPQ CENPU CENPW CHRNA1 CHRNA2 CHRNA6 CHRNA9 CHRNB4 CHRND CNTNAP2 CNTROB CPAP CSPP1 CTC1 CTNNB1 DCC DDC DLG2 DNA2 DSCC1 DSN1 E2F1 E2F2 E2F3 E2F4 EAPP ELAVL4 ERBB3 ESCO1 ESCO2 ESPL1 FGF10 FGF12 FGF13 FGF18 FGF23 FGF5 FZD9 G2E3 GABRA1 GABRA2 GABRA3 GABRA4 GABRA6 GABRB1 GABRB2 GABRB3 GABRG1 GABRG2 GABRG3 GABRP GABRQ GABRR1 GABRR3 GAD1 GAD2 GAK GAP43 GATA2 GJA1 GMNN GNL3 GRIA2 GRID1 GRID2 GRIK1 GRIK2 GRIK3 GRIK4 GRIK5 GRIN2A GRIN3A GRIP2 GRM1 GRM3 GRM5 GRM7 GRM8 GSPT2 HES5 HMCES HTR1E HTR1F HTR2A HTR2C HTR3B HTR4 HTR5A HTR6 HTR7 INCA1 INCENP INHBA KNL1 KNSTRN KNTC1 LRRK2 MAD1L1 MAD2L1 MAD2L2 MAPT MAU2 MCM10 MDM2 METRN MIS12 MOB1A MOB1B MPHOSPH10 MPHOSPH6 MPHOSPH8 MPHOSPH9 MPLKIP MSI1 MSI2 MTBP MTURN MYT1 MZT1 MZT2A MZT2B NAV1 NAV3 NDC80 NDNF NDRG2 NEGR1 NELL1 NELL2 NET1 NEXMIF NFASC NFE2L2 NIPBL NOC3L NOTCH2 NPDC1 NPY NR2F1 NRG1 NRXN1 NRXN2 NRXN3 NSL1 NUF2 NUMA1 NUP107 NUSAP1 OCLN PALB2 PAX3 PAX6 PCNA PDS5A PDS5B PIMREG PLK1 PLK2 PLK3 PLK4 PLP1 PLXNA1 PRCC PTEN RAD21 RAD21L1 RASGRF2 RFC1 RFC2 RFC3 RFC4 RFC5 RMP64 ROR2 RPA1 RPA2 RTF2 RUNX1 RXRA SAMSN1 SEMA3A SEMA3C SEMA3D SEMA3E SFRP1 SFRP2 SHANK2 SHCBP1 SKA1 SKA2 SKA3 SKP1 SLAIN1 SLC17A3 SLC17A4 SLC17A5 SLC17A8 SLC1A1 SLC1A3 SLC2A1 SLC5A7 SLC6A12 SLC6A13 SLIT3 SLITRK6 SMARCA4 SMU1 SNAP91 SNCA SNCAIP SOX1 SOX11 SOX21 SPC24 SPC25 SPDL1 SPICE1 SPOCK1 SPOCK2 SPOCK3 SRGAP1 STMN2 SUGT1 SV2B SV2C SWI5 SYN3 SYNPO SYNPO2 SYNPR SYT10 SYT13 SYT16 SYT2 SYT4 SYT6 SYT9 TENM2 TICRR TNC TRAF4 ULK4 UNC5C UNCX WAPL ZIC1 ZW10 ZWILCH ZWINT

Column: DataSheet1.docx-2-Gene_symbol; DataSheet1.docx-2-Gene_ID
Caption: Click here for additional data file
Genes (103): ABCA12 ABCA13 ABCA6 ABCA8 ABCA9 ABCB1 ABCB11 ABCB4 ABCB5 ABCC11 ABCC12 ABCC3 ABCC6 ABCC8 ABCD2 ABCG1 ABCG5 ABCG8 ACOT11 ACOT12 ACOX2 ACSBG1 ACSL5 ACSM2A ACSM2B ACSM4 ACSM5 ATP2A3 ATP2B3 ATP2C2 ATP8A1 ATP8A2 ATP8B1 CACNA1A CACNA1B CACNA1C CACNA1D CACNA1E CACNA1F CACNA1G CACNA1H CACNA1I CACNA1S CACNA2D1 CACNA2D2 CACNA2D3 CACNA2D4 CACNB2 CACNB4 CACNG1 CACNG2 CACNG3 CACNG4 CACNG5 CACNG7 CALHM4 CAMK1G CAMK2A CAMK4 CASR CATSPERT CIB4 DNAI7 ELOVL7 FAAH2 FABP6 FFAR4 GLP2R HDAC9 HMGCS2 IGF1 IGFBP7 INSL5 INSL6 LIPJ LIPK LIPM LIPN LPA MAPK4 MGLL MTARC2 PDGFD PGR PHYHIP PLA1A PLA2G12B PLA2G4A PLA2G4D PLA2G4F PLA2G5 PLA2G7 PLB1 PLCB4 PLCG2 PLD1 PLD5 PLP1 PLPP4 PPARG PPARGC1A SCGN SMOC2
